Paper: PMC5013612
Gene lists read by software from the paper's tables and supplementary files (Rummagene). Names were converted to human gene symbols, whatever the organism studied; row order is not kept.

Column: ncomms12684.nxml--Human_orthologue_ensembl_ID
Caption: contain protein-coding genes associated with cancer risk or immune system function in other mammals (**Table 1**)  The seven candidate genes found in or closest to regions with concordant signatures of selectionENSG00000110395ENSG00000076706ENSG00000223953ENSG00000036672ENSG00000154096ENSG00000235718, ENSG00000259159ENSG00000113851
Genes (6): C1QTNF5, CBL, CRBN, MCAM, THY1, USP2
